Paper: PMC9832356
Source: Rummagene, which extracts columns of genes from supplementary tables. Genes are given as human symbols even where the study used another organism, and not in the table's order.

Column: jmir_v24i12e41972_app1.xlsx-Sheet1-Unnamed_2
Caption: for medical information on the internet. Survey questions and variable measurements are reported in **Multimedia Appendix 1**
Genes (5): ACKR2 ATP5PF C7 MAB21L3 UBA7
